Paper: PMC9030977
Source: Rummagene, which extracts columns of genes from supplementary tables. Genes are given as human symbols even where the study used another organism, and not in the table's order.

Column: materials-15-02860.nxml--Sample_Number
Caption: this occasion. Table 3 lists the levels used for the orthogonal design test factors. **Table 4**  Orthogonal test resultsF1F2F3F4F5F6F7F8F9
Genes (7): ATP5PF F2 F3 F5 F7 F8 F9
